Paper: PMC6604377
Gene lists read by software from the paper's tables and supplementary files (Rummagene). Names were converted to human gene symbols, whatever the organism studied; row order is not kept.

Column: 12864_2019_5926_MOESM3_ESM.xls-top_correlation-Unnamed_1
Caption: highly correlated with the 11 tumor-normal DE lncRNA genes by Spearman correlation (Additional file **3**)  Table S1. mRNA genes highly correlated with each lncRNA DE gene for TCGA HNSC tumor vs normal. (XLS 26 kb)
Genes (10): GPR55, GULP1, KCNQ5, MLST8, NIPAL4, NUP98, PHB1, RB1, RNF7, ZMYM5

Column: 12864_2019_5926_MOESM3_ESM.xls-top_correlation-Unnamed_2
Genes (11): CHRFAM7A, FSCN3, FXYD2, GATM, KAT6B, NDUFA8, PRDM10, RIGI, VPS26A, YWHAB, ZNF451

Column: 12864_2019_5926_MOESM3_ESM.xls-top_correlation-Unnamed_3
Genes (11): ALG2, BAP1, BTBD19, CSNK2B, IFNAR1, LCA5, PTGS1, RPS3, SPATA17, TNF, ZC3HAV1

Column: 12864_2019_5926_MOESM3_ESM.xls-top_correlation-Unnamed_4
Genes (10): AUTS2, LAMA2, NFX1, PPP4R2, PTDSS2, REC8, RGS14, SEMA4G, SLC5A9, ZNF570

Column: 12864_2019_5926_MOESM3_ESM.xls-top_correlation-Unnamed_5
Genes (11): C16orf89, CCDC77, DRG2, FASTK, GALNT14, KIN, MEIOC, PEX13, POTEE, PPIG, SLAMF7

Column: 12864_2019_5926_MOESM3_ESM.xls-top_correlation-Unnamed_6
Genes (9): ASB2, ATF3, CDH3, DRAXIN, PDCD5, PDLIM3, PLOD3, POU3F1, PRKCB

Column: 12864_2019_5926_MOESM3_ESM.xls-top_correlation-Unnamed_7
Genes (10): ACCS, CA2, CCNI2, CIMAP1D, INPPL1, PUDP, RAB9B, STXBP4, SUFU, UBXN2A

Column: 12864_2019_5926_MOESM3_ESM.xls-top_correlation-Unnamed_8
Genes (10): ABCG4, KEAP1, MCF2, MPDU1, PRPF6, PTPN9, SCN4A, SLC19A2, SLC25A24, TENT4B

Column: 12864_2019_5926_MOESM3_ESM.xls-top_correlation-Unnamed_9
Genes (10): CAMK2G, DEDD, HMX1, IL15, PBX2, RIOX2, SHF, SUFU, WNT16, ZFYVE27

Column: 12864_2019_5926_MOESM3_ESM.xls-top_correlation-Unnamed_10
Genes (10): ACLY, BEST2, CNNM4, EXO5, LMAN2L, MISO1, OS9, PIGZ, TRIB1, ZFPM1

Column: 12864_2019_5926_MOESM3_ESM.xls-top_correlation-Unnamed_11
Genes (11): AK2, CD58, ERLIN2, FAM24B, JUN, LIPC, PSMG1, REM1, SH3BP2, SIRAL1, SPINT1

Column: 12864_2019_5926_MOESM3_ESM.xls-top_correlation-Unnamed_12
Genes (9): ABHD12, GINS3, JMY, KLHL13, MATN4, MCTP1, PLXNC1, SYT11, TRAF3IP2

Column: 12864_2019_5926_MOESM3_ESM.xls-top_correlation-Unnamed_13
Genes (9): ADAT3, ADSS2, JPH3, LAS1L, PDE7B, PTPMT1, SLC23A1, SLC9A8, TLR2

Column: 12864_2019_5926_MOESM3_ESM.xls-top_correlation-Unnamed_14
Genes (9): ATF7IP2, CEACAM4, DHX40, HPS1, MORN2, NR3C2, PCBP4, PDE1B, VDAC2

Column: 12864_2019_5926_MOESM3_ESM.xls-top_correlation-Unnamed_15
Genes (11): CCDC74A, CD84, DNAAF19, EIF6, FMN1, KCTD11, LAMB3, PAMR1, TACO1, TRAF1, UBAP2L

Column: 12864_2019_5926_MOESM3_ESM.xls-top_correlation-Unnamed_16
Genes (11): APOL2, AREG, ASTL, DNAH10, FERRY3, GSN, HARS1, RSL24D1, TXNDC15, UBE3C, XPR1

Column: 12864_2019_5926_MOESM3_ESM.xls-top_correlation-Unnamed_17
Genes (11): CSE1L, EPN1, GRIP2, GRK4, INTS11, JAKMIP1, NLRC4, ORC2, PELI1, SRSF6, TMPRSS11B

Column: 12864_2019_5926_MOESM3_ESM.xls-top_correlation-Unnamed_18
Genes (9): AFAP1L1, CCL8, GALNT15, GATM, LCE1C, MISO1, NECAB3, PHACTR2, TRAPPC6A

Column: 12864_2019_5926_MOESM3_ESM.xls-top_correlation-Unnamed_19
Genes (11): ATG4A, CD177, FHIP1B, GCLM, GPHN, HARBI1, LRRC66, MCM10, MYO7A, PVALB, ST6GAL2

Column: 12864_2019_5926_MOESM3_ESM.xls-top_correlation-Unnamed_20
Genes (11): ANKRD12, COG3, CYSLTR2, DPP9, INTS6L, IRF2BP2, MARCKS, MBP, NUBPL, POLR1E, TTC23L
